Gene lists read by software from the paper's tables and supplementary files (Rummagene). Names were converted to human gene symbols, whatever the organism studied; row order is not kept.

Genes (6): TSPY1 HSD3B2 GAPDH RPL17 SRY TTC3
Column: BMRI2017-1209158.nxml--Gene
Caption: and hydroxy-delta-5-steroid dehydrogenase and 3 beta- and steroid delta-isomerase 2C (HSDB) are presented in **Table 1**  qPCR primersGAPDHSRYDYS14AMELTTC3RPL17HSD3B2

Paper: PMC5498896
